Paper: PMC9616666
Gene lists read by software from the paper's tables and supplementary files (Rummagene). Names were converted to human gene symbols, whatever the organism studied; row order is not kept.

Column: IJMICRO2022-5308435.nxml--Experimental_groups
Caption: **Table 4**  Fasting blood sugar level of experimental groups before and after treatmentG1G2G3G4G5G6G7G8G9
Genes (6): BAG6 C6orf47 CLIC1 GPANK1 MSH5 PRB3
